Paper: PMC8461715
Gene lists read by software from the paper's tables and supplementary files (Rummagene). Names were converted to human gene symbols, whatever the organism studied; row order is not kept.

Column: jad-83-jad210365-s002.xlsx-Suppl_Table_5-Possible_Gene
Caption: 39 genetic variants that showed genome-wide significant (GWS) evidence of association with AD [21] (**Supplementary Table 2**)  Supplementary Tables 2, 3, 5 and 6  Click here for additional data file
Genes (30): MS4A2, PTK2B, ECHDC3, INPP5D, CASS4, SORL1, ACE, IQCK, SPI1, FERMT2, PLCG2, APP, SCIMP, CD33, KANSL1, ADAM10, ABCA7, CR1, TREM2, EPHA1, APH1B, BIN1, ABI3, HS3ST1, CLU, SHARPIN, PICALM, IL34, CD2AP, PILRA

Column: jad-83-jad210365-s002.xlsx-Suppl_Table_6-Possible_Gene
Caption: 39 genetic variants that showed genome-wide significant (GWS) evidence of association with AD [21] (**Supplementary Table 2**)  Supplementary Tables 2, 3, 5 and 6  Click here for additional data file
Genes (79): HLA-DRB5, CHRNB1, GBF1, SCARB2, BAG3, MEX3C, MBNL2, FAM47E-STBD1, CRLS1, PMVK, TMEM163, CTSB, NOD2, UBTF, CLCN3, LCORL, MAP4K4, KCNIP3, FGF20, CRHR1, MCCC1, FBRSL1, DLG2, FAM47E, TRIM40, RIMS1, BRIP1, DYRK1A, IGSF9B, SH3GL2, LRRK2, IP6K2, TMEM175, WNT3, GPNMB, RETREG3, NUCKS1, BIN3, PAM, FAM171A2, SETD1A, RAB29, INPP5F, RNF141, VPS13C, ASXL3, GAK, SPTSSB, GALC, ITPKB, UBAP2, CYRIB, KCNS3, DNAH17, FYN, RPS12, C5orf24, FCGR2A, RIT2, CAB39L, BST1, SCAF11, STK39, VAMP4, CD19, ELOVL7, SATB1, KPNA1, GCH1, MED12L, SPPL2B, MIPOL1, HIP1R, RPS6KL1, ITGA8, CHD9, SYT17, SIPA1L2, CAMK2D
